Paper: PMC11593988
Gene lists read by software from the paper's tables and supplementary files (Rummagene). Names were converted to human gene symbols, whatever the organism studied; row order is not kept.

Column: ijms-25-12103.nxml-Table_6-IgG_Non-HLA_Antibody
Genes (15): PTPRO, ENO1, CSF2, HSPB1, GSTT1, TUBB, P2RY11, DEXI, ATP5F1B, LGALS8, STAT6, PRKCZ, GAPDH, FLRT2, ICAM1

Column: ijms-25-12103.nxml-Table_6-IgGNon-HLA_Antibody
Genes (16): FAS, CXCL8, LMNA, APOL2, PLA2R1, IFNG, KRT18, EMCN, KRT8, ADGRL1, SSB, ROR1, LGALS3, GDNF, PECR, CD40

Column: ijms-25-12103.nxml-Table_6-IgGNon-HLA_Antibody_1
Genes (17): NUCLEOLIN, HARS1, CXCL11, VCL, CGB5, SHC3, SNRPB2, TUBA1B, PRKCH, IL21, SNRPN, VEGFA, CXCL9, ARHGDIB, AGRN, CRYGD, VIM
